Paper: PMC10242325
Gene lists read by software from the paper's tables and supplementary files (Rummagene). Names were converted to human gene symbols, whatever the organism studied; row order is not kept.

Column: CAM4-12-11264-s001.docx-1-Genes_with_dominant_inheritance_patterns
Caption: (WES) in 14 germline samples collected from the tumor‐free specimens (Supplementary method and Table **S1**)  Data S1  Click here for additional data file
Genes (19): ABCB11, ALK, APC, ATM, AXIN2, BAP1, BLM, BMPR1A, BRAF, BRCA1, BRCA2, BRIP1, BUB1B, CBL, DDB2, DHCR7, DIS3L2, DKC1, DOCK8

Column: CAM4-12-11264-s001.docx-1-Genes_with_dominant_inheritance_patterns_1
Caption: (WES) in 14 germline samples collected from the tumor‐free specimens (Supplementary method and Table **S1**)  Data S1  Click here for additional data file
Genes (18): CDC73, CDH1, CDK4, CDKN1B, CDKN1C, CDKN2A, CEBPA, CHEK2, COL7A1, ERCC2, ERCC3, ERCC4, ERCC5, FAH, FANCA, FANCC, FANCE, FANCF

Column: CAM4-12-11264-s001.docx-1-Genes_with_dominant_inheritance_patterns_2
Caption: (WES) in 14 germline samples collected from the tumor‐free specimens (Supplementary method and Table **S1**)  Data S1  Click here for additional data file
Genes (18): CREBBP, CYLD, DICER1, EGFR, ELANE, EP300, EPCAM, EXT1, EXT2, FANCG, FANCL, FANCM, FGFR2, GBA1, GPC3, HFE, ITK, L2HGDH

Column: CAM4-12-11264-s001.docx-1-Genes_with_dominant_inheritance_patterns_3
Caption: (WES) in 14 germline samples collected from the tumor‐free specimens (Supplementary method and Table **S1**)  Data S1  Click here for additional data file
Genes (14): FGFR3, FH, FLCN, FMR1, GATA2, GJB2, GLI3, GNAS, HMBS, MRE11, MUTYH, NBN, POLH, RECQL4

Column: CAM4-12-11264-s001.docx-1-Genes_with_dominant_inheritance_patterns_4
Caption: (WES) in 14 germline samples collected from the tumor‐free specimens (Supplementary method and Table **S1**)  Data S1  Click here for additional data file
Genes (16): HRAS, KIT, KRAS, LZTR1, MAX, MEN1, MET, SBDS, SERPINA1, SH2D1A, SLC25A13, SLX4, SMARCA2, TRIM37, WAS, WRN

Column: CAM4-12-11264-s001.docx-1-Genes_with_dominant_inheritance_patterns_5
Caption: (WES) in 14 germline samples collected from the tumor‐free specimens (Supplementary method and Table **S1**)  Data S1  Click here for additional data file
Genes (10): MITF, MLH1, MRC1, MSH2, MSH6, MTAP, NF1, NF2, XPA, XPC

Column: CAM4-12-11264-s001.docx-1-Genes_with_dominant_inheritance_patterns_6
Caption: (WES) in 14 germline samples collected from the tumor‐free specimens (Supplementary method and Table **S1**)  Data S1  Click here for additional data file
Genes (9): NSD1, NTRK1, PALB2, PDGFRA, PHOX2B, PMS2, POLD1, POLE, PRKAR1A

Column: CAM4-12-11264-s001.docx-1-Genes_with_dominant_inheritance_patterns_7
Caption: (WES) in 14 germline samples collected from the tumor‐free specimens (Supplementary method and Table **S1**)  Data S1  Click here for additional data file
Genes (9): PRSS1, PTCH1, PTEN, PTPN11, RAD51, RAD51C, RAD51D, RB1, RET

Column: CAM4-12-11264-s001.docx-1-Genes_with_dominant_inheritance_patterns_8
Caption: (WES) in 14 germline samples collected from the tumor‐free specimens (Supplementary method and Table **S1**)  Data S1  Click here for additional data file
Genes (9): RHBDF2, RUNX1, SDHA, SDHAF2, SDHB, SDHC, SDHD, SETBP1, SMAD4

Column: CAM4-12-11264-s001.docx-1-Genes_with_dominant_inheritance_patterns_9
Caption: (WES) in 14 germline samples collected from the tumor‐free specimens (Supplementary method and Table **S1**)  Data S1  Click here for additional data file
Genes (10): SMARCA4, SMARCB1, SMARCE1, SOS1, SRY, STAT3, STK11, SUFU, TERT, TFAP2A

Column: CAM4-12-11264-s001.docx-1-Genes_with_dominant_inheritance_patterns_10
Caption: (WES) in 14 germline samples collected from the tumor‐free specimens (Supplementary method and Table **S1**)  Data S1  Click here for additional data file
Genes (9): TGFBR1, TMEM127, TP53, TSC1, TSC2, UROD, VHL, WT1, XRCC3
